Paper: PMC12160862
Source: Rummagene, which extracts columns of genes from supplementary tables. Genes are given as human symbols even where the study used another organism, and not in the table's order.

Column: ijbsv21p3573s2.xlsx-Table_S7-Unnamed_6
Genes (231): ABCA8 ABI3BP ACTG2 ADAP2 ADGRF5 ADH1B ADIRF ADISSP AGT AIF1 ANGPT2 APOD APOE APOLD1 ARHGAP15 ARHGDIB ARL4C ATF3 BCAM BMP2 C16orf89 C1QA C1QB C1QC C1QTNF3 C3 C5AR1 C7 CADM2 CAVIN2 CCDC102B CCDC3 CCL19 CCL2 CCL21 CCN3 CD163 CD34 CD36 CD86 CDH19 CFD CFH CFHR1 CHRDL1 CHST2 CNR1 COL10A1 COL11A1 COL28A1 COL8A2 COX4I2 COXFA4L2 CRIP1 CSF2RA CSRP2 CST1 CTHRC1 CXCL12 CYBB DIO2 DNAJB1 DPT DYRK3 ECRG4 EDNRB EFEMP1 EFHD1 EGFL8 EGR3 ENPEP F13A1 FABP4 FAM13C FAM162B FBLN5 FCGR1A FCGR3A FCN1 FHL5 FN1 FOS FOSB FOXD3 FPR1 FPR3 FRMD3 GAP43 GFRA3 GJA4 GJB2 GJC1 GPC3 GPR4 GPRC5C GUCY1A1 GUCY1A2 H2AX HIGD1B HLA-DQA1 HSD11B1 HSPA1A HSPA1B HSPH1 IER2 IER3 IER5 IER5L IFI30 IGF1 IGFBP3 IGFL2 IGSF6 IL1B INHBA INPP4B INTS6 ITGA11 ITGB8 ITM2A JUN KCNA5 KCNJ8 KCNK17 KIF26B KLF2 KLF4 KLHL23 L1CAM LMOD1 LPL LRRC15 MAL MAP3K7CL MATN3 MBP MCAM MGST1 MMP11 MPEG1 MPZ MRC1 MS4A4A MS4A6A MS4A7 MSR1 MT1A MT1F MT1M MUSTN1 MYC MYH11 MYOT NCF2 NFKBIZ NIBAN1 NOX4 NRN1 NRXN1 NTM NTN4 OGN OLR1 PARM1 PDGFC PILRA PLA2G2A PLN PLP1 PLXDC1 POSTN PPP1R15A PRIMA1 PRKAR2B PRXL2A PTGDS PTGER1 PTGER3 PTGS2 PTP4A3 PTPRZ1 RARRES1 RBPMS2 RCAN2 RDH10 REM1 RERGL RGS5 RSPO3 RSRP1 S100A1 S100A8 S100A9 S100B SDC1 SELENOP SEMA3B SERTAD1 SFRP1 SGCA SLC38A11 SLC6A6 SMIM5 SNCG SORBS2 SORCS1 SOX10 SOX2 SPI1 SRPX STEAP4 SUGCT SVEP1 SYNM SYT10 TCIM TDO2 THBS2 TINAGL1 TM4SF1 TMEM158 TMEM71 TNFRSF21 TNXB TRPC6 WFDC1 WNT2 WNT5A XKR4 ZFAND2A ZNF536

Column: ijbsv21p3573s2.xlsx-Table_S9-Unnamed_1
Genes (50): ANLN ARHGAP11A ASPM AURKA BIRC5 BUB1 CCNA2 CCNB1 CCNB2 CDC20 CDCA3 CDCA8 CDK1 CDKN3 CENPA CENPE CENPF CENPW CEP55 CKS2 DEPDC1 DLGAP5 GTSE1 HJURP HMGB2 HMMR KIF11 KIF14 KIF20A KIF20B KIF23 KIF2C KIF4A LMNB1 MAD2L1 MKI67 NDC80 NEK2 NUF2 NUSAP1 PBK PLK1 PRC1 PRR11 PTTG1 STMN1 TOP2A TPX2 TROAP UBE2C

Column: ijbsv21p3573s2.xlsx-Table_S9-Unnamed_2
Genes (49): ALB AMY2A AMY2B ANPEP AQP8 CEL CELA2A CELA2B CELA3A CELA3B CLPS CPA1 CPA2 CPB1 CTRB1 CTRB2 CTRC CTRL CUZD1 DPEP1 ERP27 FGL1 GP2 GPHA2 GSTA2 IGFBP2 KLK1 LGALS2 MT1G MT1H MT1X NUPR1 PDIA2 PLA2G1B PNLIP PNLIPRP1 PRSS1 PRSS3 RARRES2 REG1A REG1B REG3A REG3G RNASE1 SERPINI2 SPINK1 SYCN TMEM97 TPST2

Column: ijbsv21p3573s2.xlsx-Table_S9-Unnamed_3
Genes (47): AGR2 AGR3 AKR1C3 AMN ANXA10 CAPN8 CEACAM5 CEACAM6 CLDN18 CRIP1 CTSE CYP3A5 FXYD3 GCNT3 GPRC5A GPX2 IFI27 KRT19 LCN2 LGALS3 LGALS4 LYZ MARCKSL1 MUC1 MUC5AC NQO1 PHLDA2 PIGR PLA2G10 PLAC8 PSCA REG4 S100P SDCBP2 SLC40A1 SLPI SPINK1 TFF1 TFF2 TFF3 TM4SF4 TMC5 TRIM54 TSPAN1 TSPAN8 VSIG2 ZG16B

Column: ijbsv21p3573s2.xlsx-Table_S9-Unnamed_4
Genes (49): ADRA2A AKAP7 ALKAL2 AMBP APCS AQP1 BEX1 C3 C6 CFTR CITED4 CLDN10 CLU CRP DCDC2 DEFB1 FLRT2 FOLR1 FXYD2 GATM GC GMNN ITIH5 KCNJ15 KCNJ16 LEFTY1 MT1F MUC6 NTRK2 ONECUT1 PKHD1 PPP1R1B PROX1 RBP1 REG1A SCTR SERPINA1 SERPINA5 SERPINA6 SERPING1 SFRP5 SLC3A1 SLC4A4 SOD3 SORBS2 SPP1 TM4SF4 UGT2A3 UGT2B15

Column: ijbsv21p3573s2.xlsx-Table_S9-Unnamed_5
Genes (48): AIF1 ALOX5AP C1QA C1QB C1QC CCL4 CCL5 CD2 CD37 CD3D CD3E CD3G CD48 CD52 CD53 CD69 CD7 CELF2 CORO1A CST7 CXCR4 CYTIP DUSP2 FCER1G FCGR3A FYB1 GMFG GPR183 GZMA GZMK HCST HLA-DPA1 HLA-DPB1 HLA-DRA IL7R KLRB1 LAPTM5 LCP1 MS4A6A MS4A7 NCOR2 NKG7 PTPRC RGS1 SRGN TNFAIP3 TYROBP VIM

Column: ijbsv21p3573s2.xlsx-Table_S9-Unnamed_6
Genes (46): ABCC8 ADCYAP1 ASB9 BEX1 CHGA CHGB CPE CPLX2 CRYBA2 DHRS2 EEF1A2 ELAVL4 ERO1B G6PC2 GAD2 GJD2 GNG4 IAPP INSM1 KCNJ6 KCNK16 MAP1B MRLN NEUROD1 NKX2-2 NOVA1 OTULINL PARVB PAX6 PCSK1 PCSK1N PCSK2 PTPRN QPCT SCG2 SCG3 SCG5 SCGN SHISAL2B SLC30A8 SNAP25 STMN2 SYT4 SYT7 TTR UCHL1

Column: ijbsv21p3573s2.xlsx-Table_S9-Unnamed_7
Genes (49): ANXA1 BIRC3 CAV1 CD55 CDA CEACAM5 CEACAM6 CLDN4 COL17A1 CST6 DCBLD2 EMP1 EMP3 ERO1A F3 FAM3C FLNA GPRC5A GULP1 HMGA1 IL32 ISG20 ITGA2 ITGB8 KLK10 KRT17 KRT23 KRT7 LAMA3 LAMB3 LAMC2 LMO7 MACC1 PLAU PLAUR PLEC PMEPA1 RAB11FIP1 RND3 S100A2 SAT1 SLC2A1 SOX4 TACSTD2 TGM2 TIMP2 TM4SF1 TNFRSF12A TRIM29

Column: ijbsv21p3573s2.xlsx-Table_S9-Unnamed_8
Genes (48): ADM ANKRD37 ATF3 BAG3 BTG2 CLDN4 CXCL2 DDIT3 DNAJA1 DNAJA4 DNAJB1 DNAJB4 DUSP1 EGR1 EGR3 FOS FOSB GADD45B HBEGF HSPA1A HSPA1B HSPA6 HSPH1 ID2 IER2 IER3 IER5 JUN JUNB KLF4 KLF6 MAFF MCL1 MYADM NFKBIA NFKBIZ NR4A1 NR4A2 NRARP PMAIP1 PPP1R15A RHOB SERPINH1 SERTAD1 TRIB1 ZC3H12A ZFAND2A ZFP36

Column: ijbsv21p3573s2.xlsx-Table_S9-Unnamed_9
Genes (49): A2M ADCY4 ADGRF5 ADGRL4 APOLD1 CALCRL CAVIN2 CD34 CD36 CD93 CLEC14A COL15A1 CYYR1 ECSCR EMCN ENG FAM13C FLT1 GIMAP4 GIMAP5 GIMAP7 IFI27 IFITM1 IGFBP4 ITM2A JAM2 KDR LIFR MEF2C MMRN2 PIK3R3 PLPP3 PLVAP RAMP2 RAMP3 RBP7 S1PR1 SLC2A3 SLCO2A1 SOX18 SPARC SPARCL1 SPRY1 SRGN TCF4 TIMP3 TMEM204 TMEM88 VWF

Column: ijbsv21p3573s2.xlsx-Table_S9-Unnamed_10
Genes (50): ADH1B AGT AGXT ALB ALDOB AMBP ANGPTL3 APCS APOA1 APOA2 APOB APOC1 APOC2 APOC3 APOH ASGR1 ASGR2 C1R C4BPA CFH CFHR1 CFHR2 CRP F2 FABP1 FGA FGB FGG FGL1 GAMT GC HP HPD ITIH3 ITIH4 LBP MT1G MT1H MT1M ORM1 ORM2 RARRES2 RBP4 SAA4 SERPINA1 SERPING1 TDO2 TF TTR VTN

Column: ijbsv21p3573s2.xlsx-Table_S9-Unnamed_11
Genes (50): ASF1B ATAD2 ATAD5 BRCA1 BRCA2 CDC45 CDC6 CDCA7 CDT1 CENPK CENPM CENPU CHEK1 CLSPN DHFR DNMT1 DSCC1 DTL E2F1 FAM111B FANCI FEN1 GINS2 HELLS LIG1 MCM10 MCM2 MCM3 MCM4 MCM5 MCM6 MCM7 MYBL2 ORC6 PCLAF PCNA PKMYT1 RAD51 RAD51AP1 RFC3 RFC4 RMI2 RRM2 TK1 TYMS UBE2T UHRF1 WDR76 ZNF367 ZWINT

Column: ijbsv21p3573s2.xlsx-Table_S9-Unnamed_12
Genes (48): ADH6 ALOX5 ALOX5AP ANLN AOC1 AVIL AZGP1 BMX CCM2L CD300LF CMYA5 CRYM DKK3 ELAPOR1 FYB1 GNAT3 GNG13 HCK HEPACAM2 HOXA3 HPGDS HTR3E IL17RB IL37 IRAG2 ITPRID1 KCTD12 KIT LIPG NRGN PBXIP1 PCP4 PIK3CG PLCG2 PLEKHG7 POU2F3 PSTPIP2 PTGS1 RASSF6 RGS13 SDC2 SH2D6 SH2D7 SKAP2 SPIB SPINK5 SUCNR1 TRPM5

Column: ijbsv21p3573s2.xlsx-Table_S9-Unnamed_13
Genes (47): AKR1C1 APOBEC3B BIK BIRC3 CCL2 CDH6 CLDN6 CREB5 CRYAB CTSE CXCL6 CXCL8 FSD1L FSTL1 FSTL3 ICAM1 IL23A IL32 KRT23 KRT7 LAMC2 LGALS3 LGALS9 LMTK3 LTB LYZ MARCKSL1 MMP7 NCAM1 NCF2 NCOA7 PDLIM4 PHLDA2 RAB11FIP1 SERPINB2 SOX4 SPIB THBS1 TNFAIP2 TNFRSF11B TPM1 TUBB2B TYMP UBD VCAM1 VIM VNN1

Column: ijbsv21p3573s2.xlsx-Table_S9-Unnamed_14
Genes (49): A2M AEBP1 ASPN BGN C1R C1S C7 CALD1 CCDC80 CCN2 CFD COL12A1 COL14A1 COL1A1 COL1A2 COL3A1 COL4A1 COL5A2 COL6A1 COL6A2 COL6A3 CTHRC1 DCN FBLN1 FBN1 FN1 IGFBP5 IGFBP7 INHBA LGALS1 LUM MGP MMP2 MYL9 NNMT PDGFRA POSTN SERPINF1 SFRP2 SFRP4 SPARC SPARCL1 SULF1 TAGLN TCF4 THBS2 THY1 TIMP3 VIM

Column: ijbsv21p3573s2.xlsx-Table_S11-Unnamed_6
Genes (255): ABCC8 AGR2 AKR1C1 AKR1C2 AKR1C3 AMBP AMY2A AMY2B ANKRD36C ANLN ANXA1 ANXA10 ANXA4 APOA1 APOC3 APOE AQP1 AREG ASPM ATF3 ATP1A1 ATP5F1B ATP5MC2 BBLN BEX1 BEX3 BIRC5 C3 CAND1 CAPN8 CAV1 CCL2 CCL4 CCL5 CCN2 CCNB1 CCNB2 CD2 CD24 CD3D CD3E CD52 CD55 CD69 CDC20 CDK1 CEACAM5 CEACAM6 CEL CELA2A CELA2B CELA3A CELA3B CENPF CEP55 CFTR CHGA CHGB CKLF CKS2 CLDN10 CLDN18 CLIC3 CLPS CLU COMP CORO1A CPA1 CPA2 CPB1 CPE CPM CREBRF CST7 CTRB1 CTRB2 CTRC CTRL CTSE CXCL14 CXCL8 CXCR4 CYP3A5 DCBLD2 DDIT3 DEFB1 DLK1 DNAJA1 DNAJB1 DUSP2 EMP3 EREG ERO1A ERO1B FAM3C FCER1G FN1 FOLR1 FXYD2 G0S2 GAD2 GADD45B GATM GCLC GDF15 GMNN GNAS GP2 GPX2 GUCA2B GZMA H2AZ1 HBB HLA-DPA1 HLA-DRA HMGB1 HMGB2 HMMR HSPA1A HSPA1B HSPA5 HSPA6 IAPP IER5 IFI30 IGFBP6 IGFBP7 IL7R INS ITGA6 ITLN1 KLK1 KRT16 LAMA3 LAPTM5 LCP1 LDHB LEFTY1 LGALS1 LGALS4 LTB LYPD2 LYPD3 LYZ MAFF MAP1LC3B MDM2 MGP MKI67 MMP1 MT1F MT1G MT2A MUC1 MUC5AC MUCL3 NDRG1 NET1 NEUROD1 NKG7 NKX2-2 NPW NUSAP1 OLFM4 ORM1 PCLAF PCSK1N PCSK2 PHGR1 PIGR PLA2G1B PLAC8 PLCG2 PNLIP PNLIPRP1 PPP1R15A PRAP1 PRC1 PRSS1 PRSS3 PTPRC PTPRN PTTG1 RACK1 RAP1B RASD1 RBP1 RBP4 REG1A REG1B REG3A REG3G REG4 RGS1 RND3 RRM2 S100A2 S100A4 SCG2 SCG3 SCG5 SCGN SCTR SEC11C SERPINA1 SERPINA5 SERPING1 SFRP5 SHISAL2B SLC20A1 SLC30A8 SLC3A1 SLC44A4 SLC4A4 SLPI SMC4 SOD3 SORBS2 SOX4 SPINK1 SPP1 SRGN SST STMN1 STMN2 SULT1C2 SYCN TENT5A TFF1 TFF2 TFF3 TGM2 THBS1 TMBIM4 TMC5 TNC TNFAIP3 TOP2A TPX2 TTR TUBA1B TUBA1C TUBB4B TYMS TYROBP UBE2C UBE2S UPK1B UPK3B VEGFA VIM VSIG2 WDR74 XBP1 ZFAND2A

Column: ijbsv21p3573s2.xlsx-Table_S12-Supplementary_Table_S12_Differentially_Expressed_Genes_in_fibroblast_grouped_by_SOX11_expression
Genes (344): A2M ABCA8 ABCC9 ACTN1 ACTR2 ADAM12 ADAMTS1 ADAMTS12 ADAMTS4 ADH1B ADIRF AEBP1 ANKH ANTXR1 ANXA2 APLP2 APOD APOE APOLD1 ARF4 ARHGAP29 ARHGDIB ARL4C ATP5F1B ATP5F1C ATP5F1D ATP5F1E ATP5IF1 ATP5MC2 ATP5MC3 ATP5ME ATP5MF ATP5MG ATP5MJ ATP5MK ATP5PD ATP5PF ATP5PO B4GALT1 BAG3 BASP1 BCAM BCAT1 BEX3 BRI3 C1QTNF3 C3 C5orf46 C7 CALU CAVIN1 CAVIN3 CCDC102B CCL19 CCL2 CCN1 CCN2 CD55 CD74 CD99 CDC42EP3 CDH11 CEBPD CERCAM CFD CHPF CKAP4 CLMN CLMP CLU CMTM3 CNN2 COL10A1 COL11A1 COL12A1 COL14A1 COL18A1 COL1A1 COL1A2 COL3A1 COL5A1 COL5A2 COL6A3 COL8A1 COL8A2 COLEC11 COMP COPS9 COPZ2 COX4I2 COXFA4L2 CPM CRIP1 CTHRC1 CTNNB1 CTRB2 CTSB CTSK CTSZ CXCL14 DIO2 DNAJA1 DNAJB1 DPYSL3 EBF1 EDIL3 EDNRB EFEMP2 ELOB EMILIN1 ENAH ENPP1 EPAS1 EPHX1 EPYC ETV1 F13A1 FABP4 FAM114A1 FAP FBN1 FILIP1 FKBP5 FN1 FNDC1 FRMD6 FRZB FSCN1 FXYD1 FZD1 GALNT1 GAS1 GJA1 GJA4 GJB2 GNAI2 GOPC GPX3 GPX8 GREM1 GSN HDLBP HERPUD1 HEYL HHIP HIGD1B HSPA1A HSPA1B HSPA5 HSPA6 HSPB6 HSPH1 HTRA1 ID1 ID2 ID3 IFITM1 IGF1 IGFBP3 IGFL2 IL32 INHBA INS IRS2 ISLR ITGA11 ITGB5 ITGBL1 JPT1 JUND KIAA1217 KIF26B KLF2 KLF6 LHFPL6 LMCD1 LMO7 LOX LOXL1 LOXL2 LRRC15 LRRC17 LUM LUZP1 MAF MAP1B MAP3K20 MARCKS MATN3 MCAM MCRIP1 MDK METRNL MFAP2 MFAP4 MFAP5 MGP MICAL2 MINDY2 MMP11 MMP14 MMP2 MRC2 MT1A MT1M MXRA5 MXRA7 MXRA8 MYDGF MYH11 MYH9 MYOF NBL1 NDRG2 NFIA NFIB NOP53 NOTCH3 NRP2 NTM NTRK2 NUAK1 OAZ2 OGN OSTC P4HA1 P4HB PALLD PAWR PCDH7 PDGFC PDK4 PDLIM2 PDLIM4 PDPN PERP PGF PLA2G2A PLAC9 PLAT PLAU PLAUR PLEC PLOD2 PLPP4 PLXDC1 PMAIP1 POSTN PPFIBP1 PPP1R14A PPP1R14B PRRX1 PRRX2 PRSS1 PRSS23 PTGDS PTK7 PTP4A3 PTTG1IP PXDN RAB31 RACK1 RAI14 RARRES2 RCN3 RERG RGCC RGS5 RIN2 RRBP1 RTRAF RUNX1 RUNX2 S100A10 S100A16 SAMHD1 SARAF SCUBE3 SDC1 SEC31A SELENOF SELENOK SELENOM SELENOP SELENOS SELENOW SEM1 SERPINE1 SERPINH1 SERTAD1 SF3B6 SFRP2 SH3PXD2A SKIL SLC16A3 SLC44A1 SLC6A6 SLIT3 SMIM3 SNCG SNU13 SOD3 SOX11 SOX4 SPARCL1 SPATS2L SPHK1 SPOCK1 SPON2 SSR3 STEAP4 STMN1 STMN2 STOM SUGCT SULF1 TCEAL9 TFPI TGFBI THBS2 THBS4 TIMP2 TINAGL1 TMEM158 TMEM263 TMT1A TNFRSF12A TNXB TPM1 TPM4 TPPP3 TRIR TUBA1A TUBA1C TUBB2A TWIST1 UBE2S UNC5B UQCR11 VCAN VGLL4 WNT2 WNT5A ZBTB16
